Paper: PMC5527484
Gene lists read by software from the paper's tables and supplementary files (Rummagene). Names were converted to human gene symbols, whatever the organism studied; row order is not kept.

Column: MOL2-11-438-s003.xls-compiled_data-Hugo_Symbol
Caption: and the 1461 shared genes have been added as Supplementary Information (Tables S2 and **S3**)  Table S3. Mutation data of the shared 1461 genes across the entire cohort  Click here for additional data file
Genes (1459): ABCA1, ABCA3, ABCA4, ABCB10, ABCB11, ABCB6, ABCB8, ABCD3, ABHD12B, ABL1, ABL2, ABLIM1, ACADM, ACAP1, ACBD6, ACCS, ACLY, ACO2, ACSL5, ACTB, ACTL9, ACVR1B, ACVR2A, ACY1, ADAM10, ADAM12, ADAM17, ADAM29, ADAMTS15, ADAMTS18, ADAMTS19, ADAMTSL3, ADAR, ADGRB2, ADGRB3, ADGRF4, ADGRG4, ADGRL2, ADGRL3, ADHFE1, ADRA1A, AFF1, AFF4, AGAP1, AGAP2, AGBL5, AHCY, AHRR, AKAP6, AKAP8, AKAP9, AKT1, AKT2, AKT3, ALDH1A1, ALDH1A3, ALK, ALPK3, ALS2CL, AMDHD2, AMER1, AMFR, AMPD2, ANAPC5, ANK1, ANK2, ANKEF1, ANKK1, ANKRD29, ANKRD30A, ANXA1, AP1M1, APC, APC2, APCS, APEX1, APEX2, APLNR, APOL1, APPL1, AQP8, AR, ARAP3, ARFGAP3, ARFGEF2, ARFIP1, ARFRP1, ARHGAP29, ARHGEF12, ARHGEF38, ARHGEF4, ARID1A, ARID1B, ARRB1, ASB11, ASGR1, ASIC2, ASL, ASTN2, ATG4C, ATM, ATP2A3, ATP2B1, ATP6V0B, ATP8B1, ATP8B2, ATR, ATRN, ATRX, AURKA, AURKB, AVPR2, AXIN1, AXL, B3GALNT2, BAP1, BARD1, BAZ1A, BAZ1B, BBS9, BCAR1, BCAT1, BCCIP, BCKDK, BCL11A, BCL2, BCL6, BCL9, BCORL1, BCR, BDKRB2, BEND7, BGN, BIRC6, BLM, BMP1, BMP2, BMPR1A, BMPR1B, BMPR2, BOC, BRAF, BRCA1, BRCA2, BRCC3, BRD4, BRIP1, BRMS1, BRSK1, BUB1, C1QB, C1orf87, C5orf34, CABLES1, CACNA1F, CAMK1G, CARD10, CASP8, CATSPERE, CAVIN1, CBLB, CBX2, CBX4, CBX7, CBX8, CCDC117, CCDC170, CCND1, CCND2, CCNE1, CCNE2, CCNF, CCNT1, CCR2, CCR3, CD109, CD2, CD22, CD248, CD44, CD46, CDC27, CDC42BPA, CDC42BPB, CDC6, CDC73, CDH1, CDH10, CDH12, CDH20, CDH3, CDH8, CDK12, CDK15, CDK4, CDKL2, CDKL3, CDKN1A, CDKN2A, CDON, CDS1, CELA1, CELSR1, CENPE, CEP85L, CFH, CFHR5, CFL2, CFP, CHD3, CHD5, CHD8, CHEK1, CHL1, CHRND, CHUK, CIC, CIT, CLCA2, CLCN1, CLIP1, CLPTM1L, CLSPN, CLTC, CMKLR1, CNGA2, CNNM4, CNTN1, CNTN4, CNTN6, CNTNAP1, CNTROB, COL11A1, COL19A1, COL1A1, COL6A3, COL7A1, COLGALT2, CPA3, CPS1, CPSF3, CREB3L2, CRX, CRYAA, CRYAB, CSF1, CSF1R, CSMD3, CSNK1A1, CSNK1D, CST4, CT55, CTIF, CTNNA1, CTNNB1, CTNND1, CUBN, CUL9, CXCR5, CYB5R4, CYLD, CYP1A1, CYP39A1, CYTH1, DAPK1, DAW1, DAZAP1, DAZL, DBN1, DCC, DCLK3, DCT, DDO, DDR2, DDX10, DDX18, DDX3X, DDX59, DEK, DGKB, DGKE, DGKG, DHH, DHX32, DIP2C, DISP3, DKK3, DLC1, DLEC1, DLG1, DLG4, DLK1, DLL1, DLL3, DLL4, DMBT1, DNAH5, DNAH9, DNAJA3, DNAJC12, DNAJC21, DNASE1L3, DNER, DNMT1, DNMT3A, DNMT3B, DNMT3L, DOP1A, DPP10, DTX1, DTX2, DTX3, DTX3L, DTX4, DUSP1, DVL3, DYRK2, DYSF, E2F1, ECT2, EDN3, EDNRA, EDNRB, EDRF1, EEF2K, EFCAB13, EFTUD2, EGF, EGFL6, EGFR, EGR1, EGR3, EHBP1, EHMT1, EIF3K, EIF3M, EIF4A2, ELAPOR1, ELF5, ELK1, ELK3, ELK4, ELP1, ELP2, ENPEP, ENTREP3, EOMES, EP300, EPCAM, EPG5, EPHA1, EPHA10, EPHA3, EPHA6, EPHA8, EPHB1, EPHB3, EPHB4, EPHB6, ERAS, ERBB2, ERBB3, ERBB4, ERC1, ERCC3, ERCC6, EREG, ERG, ERGIC3, ERP27, ESR1, ESR2, ETS1, ETS2, ETV1, ETV2, ETV3, ETV4, ETV5, ETV6, ETV7, EVL, EWSR1, EXOC2, EXOC3L1, EXOC4, EXT2, EYA4, EZH1, EZH2, FAAH, FABP4, FAM107B, FAM217B, FAM47B, FANCA, FANCB, FANCC, FANCD2, FANCE, FANCG, FANCM, FARP1, FAS, FAT1, FBXL18, FBXL19, FBXO38, FBXO41, FBXO46, FBXO8, FBXW7, FCRL3, FCRL5, FEM1C, FGA, FGF10, FGF13, FGF19, FGF21, FGF23, FGF4, FGF5, FGF6, FGFR1, FGFR2, FGFR3, FGFR4, FHDC1, FHIT, FHOD1, FKTN, FLACC1, FLCN, FLI1, FLNB, FLT1, FLT3, FLT4, FMNL3, FN1, FNDC3B, FOLR2, FOXA1, FOXA3, FOXO1, FOXO4, FOXP1, FOXP2, FOXP4, FPR3, FRMD6, FRMPD1, FSCB, FUCA1, FURIN, FUS, FXR1, FZD10, G3BP2, G6PC1, GAB1, GAB2, GABRA4, GABRP, GALNS, GALNT5, GATA3, GEN1, GFRAL, GGA1, GGA3, GIMAP1, GKN1, GLI1, GLI2, GLP1R, GMDS, GNA11, GNAO1, GNAQ, GNAS, GNB1L, GNPAT, GOLGA4, GOLGB1, GOLIM4, GP5, GPC2, GPC3, GPNMB, GPR161, GPR45, GPR84, GPRC5B, GRB7, GRIK2, GRIK3, GRIN2A, GRIN2C, GRIN2D, GRIPAP1, GRK6, GRM1, GRM5, GRM6, GRM8, GSDMB, GSE1, GSK3B, GSTCD, GUCY1A2, GUCY2F, H1-5, HACD2, HADHB, HAPLN1, HAUS3, HCAR1, HCN3, HCRTR2, HDAC1, HDAC10, HDAC11, HDAC2, HDAC3, HDAC4, HDAC5, HDAC6, HDAC7, HDAC8, HDAC9, HDLBP, HEATR9, HECW1, HELQ, HEPACAM2, HERC1, HERC4, HES1, HEY1, HEY2, HEYL, HIP1, HK3, HLCS, HM13, HNF1A, HNF4A, HOOK1, HOOK3, HOXA11, HOXA3, HOXA4, HOXC13, HRAS, HSD11B1, HSP90AA1, HSP90AB1, HSPA4, HTATSF1, HUWE1, IGF1R, IHH, IKBKB, IKZF1, IL1B, IL1R2, IL1RAPL2, IL21R, IL6R, IL7R, INA, INHBE, INPP5K, INPPL1, INSR, INTS4, IRAK1, IRAK3, IRAK4, IRF8, IRS1, IRS4, ITCH, ITGA6, ITGA9, ITGB2, ITGB3, ITGB7, ITIH6, ITK, ITPR1, ITPR2, ITPR3, ITPRID2, JAG1, JAG2, JAK1, JAK2, JAK3, JARID2, JAZF1, JMJD1C, JUP, KALRN, KAT6B, KBTBD8, KCNA5, KCNC2, KCNIP3, KCNJ1, KCNJ15, KCNQ5, KCNT2, KDM3A, KDM5D, KDM6A, KDM6B, KEAP1, KIF16B, KIF18B, KIF1C, KIF27, KIF6, KIT, KITLG, KLF6, KLHL4, KLK15, KMT2A, KMT2C, KNL1, KPNA5, KRAS, KRT73, KRT76, KRTAP10-8, KTN1, LAMA2, LAMB1, LAMP5, LATS1, LATS2, LDHB, LDHC, LEF1, LFNG, LGALS2, LGR6, LHCGR, LIPE, LLGL1, LMF2, LMO7, LNPEP, LONRF3, LOXL2, LOXL4, LPP, LRBA, LRP1, LRP2, LRP5, LRRC4, LRRC41, LRRC7, LRRFIP1, LSP1, LTO1, LYN, LZTS2, MACF1, MAF, MAG, MAGEA1, MAGEA4, MAGEB16, MAGEC2, MAGED2, MAGEE1, MAGI1, MAGI2, MAK, MAMDC4, MAML1, MAML2, MAML3, MANEA, MAOA, MAP2, MAP3K1, MAP3K11, MAP3K12, MAP3K14, MAP3K19, MAP3K6, MAP3K8, MAP7D2, MAPK10, MAPK11, MAPK13, MAPK8IP3, MAPKAPK3, MAST2, MAST4, MAX, MBD1, MBD2, MBD4, MBD6, MBOAT2, MC3R, MCF2L2, MCHR2, MCOLN1, MCPH1, MDM2, MED1, MED14, MEF2C, MEN1, MET, MEX3B, MFAP2, MFAP5, MFNG, MIA2, MIB1, MIB2, MICAL1, MICALL1, MITF, MKRN3, MLF1, MLH1, MLH3, MLLT6, MLST8, MMP10, MMP11, MMP14, MMP15, MMP2, MMP24, MMP26, MMP27, MMP28, MMP8, MN1, MORC1, MRE11, MROH7, MRTFA, MSH2, MSH3, MSH6, MSI1, MSI2, MTMR3, MTMR8, MTOR, MUC1, MUC16, MUTYH, MXD1, MYB, MYC, MYCN, MYH1, MYH11, MYH8, MYH9, MYLK4, MYO3A, N4BP2, NAA25, NALCN, NANOG, NBN, NCOA2, NCOA6, NCOR2, NCSTN, NDRG2, NEDD4, NEFM, NEK2, NET1, NEURL1, NF1, NF2, NFIA, NFIL3, NFKB1, NFYC, NHERF4, NHS, NID2, NIPBL, NKAP, NKD2, NLE1, NLRC5, NLRP1, NLRP14, NLRP7, NLRP8, NLRP9, NMBR, NME8, NMUR2, NOP58, NOP9, NOS2, NOTCH1, NOTCH2, NOTCH3, NOVA1, NPAP1, NPR1, NR2F2, NR4A3, NRAS, NRCAM, NRG1, NRG2, NRG3, NRK, NRXN3, NSD3, NSMCE2, NTN1, NTRK1, NTRK3, NUAK2, NUDCD1, NUMB, NUMBL, NUP133, NUP153, NUP214, NUP98, NUTM1, NXN, OBSCN, OCA2, OLA1, OR1N1, OSBPL11, OTC, OTOF, OTUD4, OTUD7B, OXER1, P2RY10, P2RY14, P3H2, PACC1, PACS1, PADI3, PALB2, PANX2, PARP1, PARP10, PARP14, PATZ1, PAX3, PAX7, PAX8, PAXIP1, PBRM1, PCDH19, PCDH20, PCDH7, PCDH8, PCDH9, PCDHB15, PCGF1, PCGF6, PCM1, PCSK5, PDE2A, PDE4A, PDE4D, PDE8B, PDGFB, PDGFRA, PDGFRB, PDIA4, PDLIM7, PDZD4, PER1, PER2, PFKFB4, PGR, PHC2, PHC3, PHF7, PHIP, PHKB, PHOX2B, PIAS2, PIGN, PIGS, PIK3C2A, PIK3C2B, PIK3C2G, PIK3C3, PIK3CA, PIK3CB, PIK3CD, PIK3CG, PIK3R1, PIK3R2, PIK3R3, PIK3R4, PIK3R5, PKD1L1, PKDCC, PKDREJ, PKHD1, PKM, PKN1, PKNOX1, PLA2G4A, PLA2R1, PLAG1, PLAT, PLCB1, PLCB2, PLCD3, PLCG1, PLD2, PLEKHA8, PLOD1, PLPP7, PLS3, PLXNB1, PLXND1, PML, PMS1, PMS2, PNCK, PNLIPRP1, POFUT1, POLB, POLH, POLQ, POLR2F, POP1, POU2F1, PPA1, PPARG, PPARGC1B, PPFIBP2, PPM1E, PPM1F, PPM1J, PPM1L, PPP1CA, PPP1R12A, PPP1R3A, PPP1R3C, PPP2R3A, PPP2R5C, PRCC, PRDM16, PRDM4, PREX2, PRKAA1, PRKAA2, PRKAR1A, PRKAR2A, PRKCA, PRKCB, PRKCE, PRKCI, PRKD1, PRKDC, PRODH, PROM1, PROS1, PRP4K, PRPSAP1, PRRG1, PSD, PSEN1, PSEN2, PSIP1, PSME4, PTBP3, PTCH1, PTCH2, PTEN, PTGFR, PTGIS, PTH2R, PTHLH, PTP4A3, PTPDC1, PTPN1, PTPN11, PTPN12, PTPN13, PTPN14, PTPN18, PTPN2, PTPN21, PTPN22, PTPN23, PTPN3, PTPN4, PTPN5, PTPN6, PTPN7, PTPN9, PTPRA, PTPRB, PTPRC, PTPRD, PTPRE, PTPRF, PTPRG, PTPRH, PTPRJ, PTPRK, PTPRM, PTPRN, PTPRN2, PTPRO, PTPRR, PTPRS, PTPRT, PTPRU, PTPRZ1, PXDC1, PXYLP1, RAB27A, RAB41, RAC2, RAD50, RAD51B, RAD51D, RADX, RAF1, RAI2, RALB, RAP1GAP, RAP1GDS1, RAPH1, RARA, RARB, RARG, RASA2, RASAL2, RASEF, RASGRF2, RASL10B, RASL11A, RASSF2, RB1, RBBP4, RBBP7, RBM10, RBM14, RBM15, RBPJ, RCE1, RECK, RECQL4, REL, RELCH, REPS1, RET, RFC4, RFWD3, RFX2, RGL1, RGS22, RHAG, RHD, RHOBTB2, RICTOR, RIF1, RIMS1, RIN1, RIPPLY3, RNASEH2A, RNF113A, RNF152, RNF2, RNF20, RNF213, RNF216, RNF220, ROCK1, ROR1, ROR2, ROS1, RPRD1A, RPS6KA1, RPS6KA2, RPS6KA4, RPS6KA5, RPS6KC1, RPS9, RPTOR, RPUSD4, RREB1, RRP15, RRP9, RSKR, RSPO2, RSPO3, RTP1, RUFY1, RUNX1, RUNX1T1, RUSF1, SACK1F, SATL1, SAV1, SBNO1, SCARA3, SCEL, SCGB3A2, SCML2, SCN3B, SCNN1B, SCP2, SEMA3A, SEMA4G, SEMA5B, SEMA7A, SENP5, SENP6, SERGEF, SERPINB1, SERPINE2, SETD2, SF1, SFMBT2, SGK1, SGK2, SGK3, SH2B3, SH2D3A, SH3RF1, SHCBP1, SHROOM2, SIGLEC1, SIK3, SIPA1L1, SIRPB2, SIX4, SLAMF1, SLC12A3, SLC16A2, SLC17A6, SLC22A1, SLC22A2, SLC22A9, SLC24A4, SLC26A6, SLC29A1, SLC39A12, SLC45A2, SLC4A3, SLC4A7, SLC67A2, SLC6A3, SLC6A5, SLC7A7, SLC8A3, SLC9A2, SLC9A5, SLCO2B1, SMAD3, SMAD4, SMARCA4, SMARCAD1, SMARCAL1, SMARCB1, SMC1A, SMC2, SMC4, SMC6, SMG1, SMO, SMOX, SMYD3, SNAI3, SNX25, SNX4, SORBS1, SORCS1, SORL1, SOS1, SOS2, SOX10, SOX7, SP1, SP110, SPAG6, SPAG9, SPAST, SPATA21, SPEN, SPI1, SPO11, SPOCD1, SPTAN1, SPTLC1, SQLE, SRARP, SREBF2, SRGAP3, SSH2, STARD8, STAT1, STAT3, STAT4, STAT5A, STAT5B, STK32B, STK32C, STK36, STPG1, STRADB, STRBP, STX12, STX5, SUFU, SULF2, SUSD1, SUV39H2, SUZ12, SYCP1, SYNE1, SYNE2, SYT3, TACC2, TACR3, TAF1, TAF15, TAF1L, TAF7L, TAS2R13, TAX1BP1, TBC1D19, TBC1D9B, TBCEL, TBK1, TBX1, TBX2, TBX22, TBX5, TBXAS1, TCF12, TCF3, TCF7L1, TCF7L2, TEC, TECTA, TEK, TENM1, TESK1, TESK2, TESMIN, TET1, TEX14, TFAP2D, TFE3, TFF1, TFG, TGFB1, TGFB3, TGFBR2, TGS1, THBS3, THOC5, THRSP, TIAM1, TICAM1, TIMELESS, TIPARP, TLE1, TLL1, TLN1, TLR10, TLR2, TLR4, TLR7, TMCC1, TMEM161A, TMEM255A, TMEM259, TMEM260, TMPRSS15, TMPRSS2, TMPRSS3, TMPRSS6, TMTC4, TNFRSF11A, TNFRSF25, TNS1, TOP1, TOP2B, TOPBP1, TOR1AIP1, TOX3, TP53, TP63, TP73, TPM3, TPM4, TPTE, TRAF2, TRAF3, TRAF5, TRAF7, TRAPPC12, TRAPPC8, TREM1, TREML1, TRIM24, TRIM25, TRIM28, TRIM29, TRIM33, TRIM36, TRIM37, TRIM42, TRIM47, TRIM67, TRIML1, TRIO, TRIP11, TRMT10A, TRMT2A, TRPC4, TRPM1, TRPM7, TSC1, TSC2, TSC22D4, TTC3, TTLL3, TTN, TTPAL, TXNDC15, TYK2, TYR, TYRP1, UBE2I, UBE2O, UBE4A, UBR4, UBR5, UGT1A9, UHRF2, ULK3, UNC45B, UNC79, UQCC1, UQCRC2, USH1G, USP16, USP18, USP19, USP20, USP21, USP24, USP28, USP29, USP31, USP32, USP34, USP36, USP40, USP42, USP45, USP53, USP54, USP6, USP9X, UTP20, UTS2R, VAV1, VAV2, VAV3, VCPIP1, VEGFD, VEPH1, VPS13B, VPS72, VWF, WARS1, WBP4, WDCP, WDR53, WDR59, WDR88, WEE1, WFDC1, WNK1, WNK2, WNT2, WNT2B, WNT3, WNT3A, WNT5A, WNT7A, WNT8B, WT1, WWC1, WWP2, XBP1, XDH, XIRP1, XKRX, XPC, XRCC1, XRCC2, YY2, ZBTB16, ZBTB3, ZCCHC14, ZCCHC24, ZDHHC4, ZFP64, ZFYVE26, ZIC3, ZMIZ1, ZNF10, ZNF217, ZNF22, ZNF25, ZNF277, ZNF281, ZNF318, ZNF350, ZNF365, ZNF384, ZNF432, ZNF436, ZNF438, ZNF442, ZNF532, ZNF546, ZNF569, ZNF598, ZNF644, ZNF646, ZNF695, ZNF703, ZNF746, ZNF75A
